Source: Rummagene, which extracts columns of genes from supplementary tables. Genes are given as human symbols even where the study used another organism, and not in the table's order.

Genes (49): BTN2A1 BTN2A2 BTN3A1 BTNL9 CD160 CD209 CD226 CD27 CD274 CD276 CD28 CD40 CD40LG CD47 CD70 CD80 CD86 CD96 CTLA4 HAVCR2 HLA-A HLA-B HLA-DMA HLA-DMB HLA-DOA HLA-DPA1 HLA-DPB1 HLA-DQA1 HLA-DQB1 HLA-DRA HLA-DRB1 HLA-E ICOS KIR2DL3 KIR2DL4 LAG3 LGALS9 PDCD1 PDCD1LG2 PVR SIRPA TIGIT TNFRSF14 TNFRSF18 TNFRSF4 TNFRSF9 TNFSF18 TNFSF4 VTCN1
Column: 432_2023_5076_MOESM1_ESM.xls-gene_expression_matrix-id; 432_2023_5076_MOESM1_ESM.xls-correlation_network-ICG
Caption: Supplementary file1 (XLS 139 KB)

Genes (21): ACTB ACTN4 CAPZB CD2AP DSTN FLNA FLNB GYS1 INF2 IQGAP1 LRPPRC MYH10 MYH9 MYL6 NCKAP1 NDUFS1 NUBPL RPN1 SLC3A2 SLC7A11 TLN1
Column: 432_2023_5076_MOESM1_ESM.xls-correlation_network-CRG
Caption: Supplementary file1 (XLS 139 KB)

Paper: PMC10587022
